Gene lists read by software from the paper's tables and supplementary files (Rummagene). Names were converted to human gene symbols, whatever the organism studied; row order is not kept.

Genes (2204): A1BG AAAS AAMP AAR2 AARS1 AASDH AASDHPPT ABCA1 ABCA7 ABCB7 ABCC1 ABCC4 ABCE1 ABHD10 ABHD13 ABHD15 ABHD3 ABHD4 ABHD5 ABRAXAS2 ACAA1 ACAD10 ACAD8 ACAD9 ACBD4 ACD ACER2 ACO2 ACSF2 ACSF3 ACTMAP ACTR1A ACTR1B ACTR3 ACTR3B ACTR3C ACTR8 ADA ADAM17 ADAMTSL4 ADCY3 ADCY4 ADCY7 ADGRF3 ADGRG5 ADISSP ADM ADNP2 ADRM1 ADSS1 AFAP1L2 AFF4 AGGF1 AGL AGPAT4 AGTPBP1 AHNAK AIRIM AJM1 AKAP1 AKAP17A AKAP5 AKAP8 AKT1 AKT2 ALAS1 ALDH2 ALG1 ALG12 ALKAL2 ALKBH7 ALMS1 AMZ2 ANK3 ANKRD13D ANKRD26 ANKRD36C ANKRD37 ANKRD46 ANKRD52 ANO10 ANO6 ANP32A ANTXR2 AP1G2 AP1S1 AP3M1 AP3M2 AP4M1 AP5Z1 APBA3 APBB1 APOA1 AQP3 AQR ARAF ARF1 ARF3 ARF5 ARFGAP1 ARFGAP2 ARFGEF2 ARFIP2 ARFRP1 ARHGAP30 ARHGAP31 ARHGAP45 ARHGDIA ARHGDIB ARHGEF1 ARHGEF2 ARHGEF39 ARHGEF7 ARID5A ARL13B ARL2BP ARL5B ARMC5 ARMCX5 ARMCX6 ARMH3 ARPC1B ARPC5L ARRDC1 ARSA ARSG ASB13 ASB7 ASB8 ASCC2 ASH2L ASMTL ASPHD2 ASXL1 ATF2 ATF3 ATF6 ATG10 ATG101 ATG13 ATG14 ATG2A ATP1A1 ATP1B2 ATP5F1E ATP5PF ATP6V0D1 ATP6V0E2 ATP6V1E2 ATP6V1G1 ATPAF2 ATR ATXN1L ATXN7L1 ATXN7L2 ATXN7L3 AUH AVPI1 AXIN1 AZI2 B2M B3GNT7 B4GALT1 B4GALT3 B4GALT7 BABAM2 BACC1 BAG1 BAG2 BAG3 BAG4 BAIAP2L1 BANP BBC3 BBIP1 BBS12 BCAS3 BCKDHB BCKDK BCL2L1 BCL2L11 BCL6 BCL7B BCLAF3 BCR BDH2 BEST4 BHLHE40 BICD2 BICDL1 BICRA BIRC6 BLOC1S6 BLTP3A BLVRB BMI1 BMP8A BORCS6 BPNT1 BRAT1 BRCC3 BRWD1 BSCL2 BSG BTBD9 BTG2 BTG3 BTN2A1 BTN3A1 BTN3A3 BUD23 BZW2 C11orf21 C15orf62 C18orf54 C19orf73 C1orf159 C1orf50 C3orf38 C5orf22 C5orf34 C6orf120 C8orf76 C9orf72 CA7 CAB39L CACNA2D2 CACNB1 CACNB2 CACNB3 CALHM6 CAMK2G CAMKK2 CAMTA2 CAND1 CAPN15 CAPN2 CAPZB CARD10 CARD8 CARNS1 CASK CASTOR2 CASZ1 CAVIN1 CBL CBLB CBLL1 CCAR2 CCDC107 CCDC124 CCDC127 CCDC141 CCDC157 CCDC28B CCDC57 CCDC71L CCDC77 CCDC85B CCDC86 CCDC92 CCL20 CCNI CCNT1 CCP110 CCR6 CCR7 CCRL2 CCS CCT8 CD101 CD200R1 CD244 CD247 CD28 CD4 CD40 CD40LG CD47 CD6 CD72 CD79B CD83 CDAN1 CDC73 CDCA4 CDCA7L CDK16 CDKAL1 CDKL3 CDKN2D CDS1 CELF1 CENPK CENPQ CENPT CENPV CEP170B CEP192 CEP41 CEP43 CEP44 CEP76 CEP85L CEP97 CERK CERS2 CFAP20 CFAP298 CFAP36 CFAP418 CFAP97 CGAS CGGBP1 CGRRF1 CHAC2 CHCHD5 CHI3L2 CHIC1 CHLSN CHMP3 CHMP6 CHTF18 CIMAP1B CIP2A CKLF-CMTM1 CKS1B CLCC1 CLCF1 CLCN3 CLIP4 CLP1 CLPP CLPTM1 CMPK2 CMTM1 CMTM3 CNIH1 CNOT6 CNOT8 CNPPD1 CNST COASY COG2 COG4 COPA COPG1 COPS2 COPS3 COPS7B COPZ1 COQ8B COX10 COX11 COX15 COX18 COXFA4L3 CPLANE1 CPOX CPSF3 CPT2 CRACR2B CREB3 CREBZF CREM CRKL CRTAM CRTC3 CRY1 CRY2 CRYBG1 CRYZ CSAD CSDE1 CSF1 CSNK1D CSNK1G2 CSNK1G3 CSNK2A3 CSRNP1 CSRP1 CTBS CTC1 CTDSP2 CTDSPL CTLA4 CTNNAL1 CTNNBL1 CTSD CUL2 CUL3 CUL7 CXCL16 CXCL2 CXCL3 CXCL8 CXorf58 CYB561 CYB561D2 CYB5R3 CYBA CYBC1 CYGB CYP20A1 CYP51A1 CYTH1 DAGLB DALRD3 DBNL DCAF1 DCAF12 DCAF17 DCAF5 DCK DCLRE1B DCP1A DCTD DCTN1 DCTN5 DDA1 DDIT4 DDRGK1 DDX23 DDX27 DDX54 DDX60 DEF6 DEGS1 DELE1 DENND1C DERA DERL1 DESI1 DESI2 DEXI DHCR7 DHFR2 DHRS13 DHRS7B DHRS9 DHX58 DIAPH1 DICER1 DIPK1A DIS3L2 DISP1 DLGAP4 DMAP1 DMC1 DMKN DMRTA1 DNAAF10 DNAAF2 DNAJA2 DNAJA4 DNAJB9 DNAJC11 DNAJC27 DNAJC5 DNASE1 DNASE1L2 DNPEP DOCK10 DOCK2 DOHH DOK4 DOP1A DOP1B DPEP2 DPF2 DPH1 DPH7 DPM2 DPP3 DPP7 DPY19L1 DRC2 DRC9 DSE DSN1 DTHD1 DTX3 DUS2 DUS3L DUSP10 DUSP11 DUSP12 DUSP2 DUSP28 DUSP3 DUSP4 DUSP6 DUSP7 DYM DYNC2I1 DYNC2I2 DYRK2 DZANK1 E2F3 E2F4 E2F6 E4F1 ECD ECSIT EDA2R EDARADD EDC3 EEF2KMT EFHC1 EFHD2 EFTUD2 EGFL6 EGLN2 EGR3 EHBP1 EHD1 EID2B EID3 EIF1B EIF2AK4 EIF2D EIF2S2 EIF3J EIF3L EIF4A1 EIF4A3 EIF4H ELAPOR1 ELF4 ELK3 ELL ELMO2 ELMOD3 ELP4 EMC1 EMD EMSY ENC1 ENGASE ENO3 ENOSF1 ENTPD6 EOMES EPC1 EPC2 EPDR1 EPG5 EPHX3 EPS15L1 EPS8 ERAP1 ERCC3 ERCC6 ERG28 ERGIC1 ERI3 ERLIN1 ERO1B ERRFI1 ESS2 EXO5 EXOC2 EXOC5 EXOC7 EXOC8 EXOSC10 EXOSC2 EXT2 EXTL3 EZR F2RL2 FABP3 FADD FAM110C FAM114A2 FAM120AOS FAM120C FAM131B FAM135A FAM161B FAM171A1 FAM32A FAM50B FAM53B FAM53C FAM76B FARP2 FARS2 FASTKD4 FASTKD5 FBXL20 FBXL4 FBXL5 FBXO28 FBXO36 FBXO42 FBXW5 FCGR3B FCHO1 FCHSD1 FEM1C FERMT3 FERRY3 FGD3 FGFRL1 FHIP2A FIZ1 FKBP10 FKBP8 FKRP FLCN FLI1 FLNB FLYWCH1 FLYWCH2 FNDC3A FOLR2 FOS FOSB FOXO1 FOXO3 FPGT FRAT1 FRAT2 FRMD4B FRMD8 FRS2 FRYL FSD1L FTO FTSJ3 FUCA2 FUT8 FUZ FXYD7 FYTTD1 G0S2 G2E3 G6PD GABPA GADD45B GALC GALK2 GALM GALNT2 GALNT4 GALT GANAB GANC GARS1 GART GATA3 GATC GATM GBGT1 GBP4 GCSH GDE1 GDI1 GDI2 GDPD5 GEMIN5 GEMIN8 GET3 GET4 GFAP GFM1 GFPT1 GFPT2 GGA1 GGA2 GGH GID4 GID8 GIMAP5 GIMAP8 GIN1 GIT1 GLB1L GLE1 GLIS1 GLMP GLOD4 GLUL GLYCTK GMFG GML GMPPB GMPR2 GMPS GNB2 GNB4 GNE GNL3 GNPDA2 GOLGA1 GOLGA3 GOLGA4 GOLGA6L9 GOLM2 GOPC GORASP1 GOT1 GOT2 GP1BA GPAT3 GPATCH3 GPCPD1 GPD1L GPN2 GPR132 GPR137 GPR160 GPR18 GPR180 GPR25 GPR35 GPR63 GPR65 GPR82 GRAMD4 GRINA GRK2 GRK5 GRK6 GRPEL2 GRSF1 GRWD1 GSAP GSKIP GTF2A1 GTF2E2 GTF2H3 GTF3C1 GTF3C2 GTF3C3 GTPBP1 GTPBP2 GTPBP4 GTPBP6 GUK1 GUSB GYPC H1-10 H1-2 H1-3 H1-4 H1-5 H2AC11 H2AC16 H2AC17 H2AC7 H2AC8 H2AJ H2BC15 H2BC5 H3C1 H4C1 HAGH HASPIN HAUS3 HCCS HCFC1R1 HDAC3 HDAC5 HDAC7 HDGFL2 HDIP1 HEATR6 HEG1 HGS HHAT HHEX HIF1A HINT2 HIPK2 HIRA HIVEP2 HMBOX1 HMG20A HMGB1 HMGN2 HMGN3 HMGXB4 HNRNPA0 HOXB3 HPCAL1 HPDL HPF1 HPSE HSD17B10 HSDL1 HSF2 HSF4 HSH2D HSP90AB1 HSPB1 HSPBAP1 HSPD1 HSPH1 HTATIP2 HTT HUS1 HYAL1 HYCC2 HYDIN ICAM2 ICAM3 IDH3A IDS IDUA IER2 IFI35 IFI44 IFI6 IFNG IFRD2 IFT122 IFT27 IFT52 IFT57 IFT74 IGFBP3 IGSF8 IL10 IL12RB1 IL15RA IL18R1 IL2RB IL4 IL6R ILDR2 ILKAP IMP3 IMPA2 INO80E INPP5K INPPL1 INSIG1 INTS1 INTS11 INTS5 INTS8 INTS9 IPO5 IPO7 IPO8 IPO9 IQGAP1 IRAK1BP1 IRAK4 IRF4 IRF5 IRF7 IRGQ ISG20L2 ISOC2 ITFG2 ITGA6 ITGB2 ITGB3BP ITGB7 ITK ITPR1 IVNS1ABP JAG2 JAK2 JAZF1 JOSD1 JOSD2 JUN JUNB JUND KANK1 KANSL2 KANSL3 KARS1 KAT7 KATNA1 KATNIP KBTBD6 KBTBD7 KCNA3 KCNAB2 KCNJ5 KCNN4 KCTD12 KCTD20 KCTD5 KDM3A KDM5B KDM7A KIAA0586 KIAA1191 KIAA1586 KIF13B KIF22 KIF3A KIFAP3 KIFC2 KLC4 KLF10 KLF2 KLF4 KLF5 KLHDC3 KLHL24 KLHL5 KPNA3 KRABD2 KRI1 KRT85 KTI12 L1CAM L3MBTL1 L3MBTL2 LAMP3 LAMTOR4 LANCL3 LAPTM5 LARP4 LAS1L LCMT2 LDHB LDLR LDLRAP1 LEAP2 LEKR1 LEMD3 LEPROTL1 LFNG LGALS9 LIAS LIMD2 LIME1 LINS1 LIPT2 LITAF LLPH LMAN1 LMAN2L LMBR1L LMNB1 LONP1 LPAR5 LRFN4 LRP10 LRP5 LRR1 LRRC41 LRRC42 LRRC59 LRSAM1 LRTM3 LSM14B LSM4 LSS LTBP2 LTO1 LTV1 LUC7L3 LY75 LYAR LYPLA1 LYPLA2 LYSMD4 LZTS2 MAD2L1 MADD MAEA MAGEF1 MALSU1 MAMDC4 MAN1A2 MAN1B1 MANEA MAP1LC3A MAP2K3 MAP2K5 MAP2K7 MAP3K11 MAP3K3 MAP3K4 MAP3K7 MAP3K8 MAP4K5 MAPK13 MAPKBP1 MARCKSL1 MARS2 MAST4 MASTL MAU2 MAVS MAX MAZ MBD5 MBD6 MBTPS1 MCFD2 MCM4 MCM6 MCOLN1 MCPH1 MCRS1 MCTP2 MCU MCUB ME1 MED12 MED21 MED24 MED26 MED27 MED28 MED6 MEGF11 MEGF6 MEST METRNL METTL16 METTL25 METTL3 METTL4 MFAP3 MFN2 MFNG MFSD11 MFSD2A MGAT2 MGAT5 MIA3 MID2 MIEF1 MIIP MIMS1 MKRN2 MMUT MOB1B MOB3A MOCS3 MORC2 MORC3 MORC4 MORF4L1 MPDU1 MPG MPHOSPH8 MPHOSPH9 MPP2 MPST MPV17 MPZL1 MR1 MRPL35 MRPL37 MRPL38 MRPL4 MRPL40 MRPL41 MRPL42 MRPL43 MRPL44 MRPL55 MRPS18A MRPS27 MRPS30 MRPS31 MRS2 MRTO4 MSC MSL3 MSN MT-CO3 MT-ND3 MT2A MTCH1 MTERF3 MTERF4 MTF1 MTFMT MTFR1L MTHFD1 MTHFD2 MTM1 MTMR4 MTMR6 MTNAP1 MTO1 MTREX MTRF1L MTRR MTURN MUL1 MUS81 MVB12B MVD MVP MXD1 MXD4 MYADM MYBBP1A MYCBP MYH7B MYL4 MYO1G MZF1 NAA16 NAA50 NAAA NACAD NADK NADK2 NAGPA NAGS NAMPT NAP1L5 NAPA NAPB NAT1 NAXE NCAPD2 NCAPG2 NCAPH2 NCBP3 NCK2 NCKIPSD NCOA2 NCOA3 NCOA5 NDC1 NDC80 NDEL1 NDRG1 NDUFA1 NDUFA7 NDUFAF3 NDUFAF6 NDUFV2 NECAP2 NEDD4 NEDD9 NEK5 NEK8 NELFA NELL2 NEMP1 NF2 NFATC1 NFATC3 NFE2L1 NFE2L3 NFIL3 NFKB2 NFKBID NFKBIZ NFXL1 NFYA NHERF1 NICOL1 NIF3L1 NIPA2 NIPSNAP2 NKAPD1 NKIRAS1 NKIRAS2 NLRP1 NMUR1 NOAZFP NOB1 NOC3L NOD2 NOL8 NOM1 NOMO2 NOP14 NOP53 NOTCH2 NPAT NPC1 NPIPB4 NPTN NPTXR NQO2 NR1D1 NR4A1 NR4A2 NRBP1 NRF1 NRIP1 NSD3 NSDHL NSMCE2 NSUN3 NT5DC3 NTMT1 NUCB1 NUCB2 NUDT15 NUDT16 NUDT3 NUF2 NUMA1 NUP133 NUP210 NUP37 NUP43 NUP58 NUP85 NUP98 NVL NXF1 NXPE3 NXT2 OAS3 OAZ2 ODF2 OGDH OLA1 ORMDL3 OSBPL3 OSBPL7 OSBPL8 OSTM1 OTOF OTUD4 OTULIN OTULINL OXLD1 OXSR1 P2RX6 P2RY10 P2RY8 PABPC1L PACC1 PAFAH1B1 PAFAH1B3 PAGE2B PAGE5 PAGR1 PAIP1 PAK2 PALS1 PANK3 PAPOLA PARP12 PASK PATL2 PBX3 PBXIP1 PCBP2 PCCB PCDH9 PCGF1 PCIF1 PCMT1 PCNA PCYT2 PDCD2 PDCL3 PDIK1L PDK2 PDP1 PDRG1 PDS5B PDSS2 PEA15 PELI1 PELI2 PELI3 PELO PER1 PEX12 PEX14 PEX16 PFKFB3 PFN4 PGAP2 PGBD2 PGGT1B PGM2 PGM2L1 PGM3 PHAF1 PHC3 PHF19 PHF21A PHF23 PHKA2 PHLDA1 PHLDA3 PHTF2 PI4KB PIAS3 PIAS4 PICALM PIGO PIGQ PIGU PIGV PIK3AP1 PIKFYVE PIP4P2 PITHD1 PKM PLA2G7 PLAGL1 PLAUR PLB1 PLCD1 PLCG2 PLCL1 PLCXD2 PLD3 PLD4 PLEKHA1 PLEKHB2 PLEKHF2 PLEKHG2 PLEKHG3 PLEKHM2 PLGLB1 PLGLB2 PLK2 PLOD3 PLS1 PLXNB2 PM20D2 PMAIP1 PMM1 PMVK PNISR PNMA1 PNN PNO1 PNP PNPLA2 PNPLA4 POC5 POFUT3 POLA1 POLD2 POLE3 POLL POLR1E POLR2B POLR2C POLR2H POLR3B POLR3D POR PPAN PPARA PPAT PPCDC PPDPF PPID PPIH PPIP5K1 PPM1D PPM1G PPM1J PPME1 PPP1CC PPP1R14D PPP1R15A PPP1R15B PPP1R37 PPP2R1A PPP2R1B PPP2R5D PPP3CC PPP4C PPP6R1 PPP6R2 PPRC1 PRCC PRCP PRDX1 PREP PRF1 PRKAB1 PRKAB2 PRKCH PRKCQ PRKCZ PRORP PROSER1 PRPF19 PRPF6 PRR14 PRR5L PRRC1 PRSS21 PRSS3 PRUNE1 PSD PSMD10 PSMD2 PSMD3 PSMD8 PTBP1 PTBP2 PTGER2 PTGER4 PTGES2 PTMA PTOV1 PTPA PTPN9 PWWP2B PXYLP1 PYGB PYGO2 QARS1 QRFPR QTMAN QTRT1 R3HCC1 R3HDM4 RAB11FIP1 RAB11FIP4 RAB14 RAB1B RAB29 RAB35 RAB37 RAB3D RAB40C RAB4A RAB5C RAB8B RABGAP1 RABL2B RABL3 RAC2 RAD1 RAD23B RAD51B RAD51C RAF1 RALY RANBP3 RANGAP1 RAP1A RAPGEF5 RARS1 RASA3 RASA4B RASD1 RASGEF1A RASSF5 RBBP5 RBBP8 RBKS RBL1 RBM11 RBM12 RBM15 RBM25 RBM38 RBM4 RBM42 RBM7 RBMXL1 RCAN2 RCBTB1 RCBTB2 RCL1 RCOR1 RDH14 RDX REC8 RECQL REEP4 REL RELA RELCH REPS1 REX1BD REXO1 RFC5 RFFL RFTN1 RFWD3 RFX5 RFX7 RGS18 RGS19 RHBDD3 RHEB RHNO1 RHOF RHOG RHOT2 RIGI RILPL2 RIMOC1 RIMS3 RINT1 RIPK2 RITA1 RLIM RLN1 RMC1 RMP64 RNASEK RNF10 RNF114 RNF115 RNF121 RNF126 RNF138 RNF185 RNF19B RNF214 RNF24 RNF25 RNF26 RNF38 ROBO3 RPE RPEL1 RPF1 RPL18A RPL35 RPL7 RPN1 RPS6KA2 RPS6KB1 RPS6KB2 RPS6KC1 RRAGA RRAS2 RRM1 RRP1 RRP12 RRP1B RRP7A RRS1 RSBN1 RSL1D1 RTF2 RTL8B RTRAF RUSC1 RUSF1 RWDD2A RYR1 S1PR1 SAE1 SAMD4B SAMHD1 SAMM50 SAMTOR SAXO6 SBF1 SC5D SCAF1 SCAI SCAMP1 SCAMP2 SCAMP4 SCAND1 SCAP SCFD2 SCIMP SCRN2 SCX SCYL1 SCYL2 SCYL3 SDC4 SDF2 SDF4 SDHAF1 SEC16A SEC22A SEC24A SEC24B SEC24D SEC31A SEC61A1 SELENOI SELENOM SELENOP SELENOS SELENOT SELL SEPHS1 SEPSECS SEPTIN1 SERINC3 SERPINB1 SERPINE2 SERPINH1 SERTAD1 SESN1 SESN3 SETDB2 SETMAR SF1 SF3A2 SF3B4 SFXN5 SGF29 SGK1 SGO2 SGPL1 SGSH SGTB SH2B3 SH2D3A SH2D3C SH3BP5 SH3GLB1 SH3TC1 SHC1 SHFL SHISA4 SHISA5 SHKBP1 SHQ1 SIAH2 SIK3 SIL1 SIPA1 SIPA1L1 SIPA1L3 SIVA1 SKI SKP2 SLA2 SLAIN1 SLAMF1 SLAMF8 SLBP SLC10A3 SLC10A7 SLC14A2 SLC16A11 SLC16A3 SLC16A7 SLC22A15 SLC22A23 SLC23A2 SLC25A13 SLC25A16 SLC25A23 SLC25A29 SLC25A3 SLC25A30 SLC25A35 SLC25A38 SLC25A39 SLC25A4 SLC25A51 SLC27A4 SLC2A13 SLC30A5 SLC31A2 SLC33A2 SLC35A2 SLC35A3 SLC35B2 SLC35B3 SLC35C1 SLC35D1 SLC38A1 SLC38A5 SLC39A3 SLC39A6 SLC3A1 SLC40A1 SLC41A2 SLC4A3 SLC5A3 SLC61A1 SLC66A2 SLC67A1 SLC75A1 SLC9A6 SLC9B2 SLCO3A1 SLFN14 SLX4IP SMAD2 SMAD4 SMARCAL1 SMC4 SMCHD1 SMG5 SMG6 SMG8 SMIM19 SMIM30 SMPD1 SMPD2 SMS SMYD2 SMYD5 SNAI3 SNAP29 SNAPC2 SND1 SNED1 SNRPA SNRPB SNRPD2 SNTB1 SNX17 SNX18 SNX20 SNX30 SNX6 SOAT2 SOCS2 SOCS3 SOD2 SORBS3 SOS2 SOX12 SP4 SPAG1 SPAG16 SPAG4 SPAG5 SPAG9 SPAST SPATA20 SPATS2 SPATS2L SPDYE16 SPDYE2 SPICE1 SPIN2B SPIRE2 SPOCK2 SPOUT1 SPRED1 SPRED2 SPRTN SPRYD3 SPTBN1 SPTSSA SPTY2D1 SRD5A1 SREBF2 SRF SRGAP3 SRRM2 SRRT SS18L1 SSH2 SSR3 ST13 ST3GAL1 ST3GAL3 ST6GALNAC4 ST6GALNAC6 ST7L STAM STARD7 STAT3 STIM1 STIP1 STK40 STRIP1 STUB1 STX11 STX6 STYK1 STYX SUCLG1 SUCO SUFU SUGP2 SUGT1 SULT1A2 SUMF1 SUN2 SUPT6H SVIL SYCE1L SYMPK SYNCRIP SYNGR2 SYNPO2 TAF1B TAF1L TAF6 TAFA2 TALDO1 TAPBPL TARS1 TARS2 TASOR2 TATDN3 TBC1D1 TBC1D10C TBC1D14 TBC1D17 TBC1D22B TBC1D32 TBC1D4 TBC1D7 TBL1X TCEAL3 TCEAL9 TCF7 TCOF1 TCP1 TDP1 TDP2 TEC TECPR1 TEDDM1 TENT4A TENT5C TEPSIN TERF2IP TESK1 TESPA1 TEX54 TFE3 TFIP11 TFRC TGFA TGFBR3 TGFBR3L THAP3 THAP7 THBS1 THBS3 THEM6 THOC3 THOC5 THTPA THYN1 TIFA TIGIT TIMM17B TIMM44 TIPRL TJAP1 TKFC TLCD5 TLK2 TLN1 TLR6 TM9SF2 TM9SF4 TMBIM1 TMCC1 TMCO4 TMED4 TMED8 TMEM109 TMEM11 TMEM115 TMEM120A TMEM126A TMEM127 TMEM129 TMEM134 TMEM138 TMEM143 TMEM156 TMEM176A TMEM184B TMEM209 TMEM223 TMEM234 TMEM254 TMEM263 TMEM273 TMEM41A TMEM64 TMEM68 TMEM79 TMEM87B TMEM9 TMEM94 TMF1 TMLHE TMPPE TMSB4X TMTC2 TMX3 TNFAIP1 TNFAIP3 TNFRSF25 TNFRSF9 TNFSF4 TNNC1 TNPO1 TNPO2 TNPO3 TOGARAM1 TOM1 TOMM34 TOX TP53BP2 TP53INP1 TP53RK TPCN1 TPP1 TPP2 TPRG1L TRABD TRADD TRAF2 TRAF3IP2 TRAF6 TRAF7 TRAK2 TRAP1 TRAPPC11 TRAPPC2L TRAPPC6A TRAPPC6B TRAT1 TRDMT1 TRIB2 TRIB3 TRIM17 TRIM52 TRMT10A TRMT44 TRPC1 TRPS1 TRPT1 TRRAP TSC1 TSNARE1 TSPAN14 TSPAN17 TSPOAP1 TSPYL2 TSPYL4 TSR2 TSSC4 TTBK2 TTC24 TTC32 TTC33 TTLL1 TTLL7 TTPAL TUBA1B TUBB4B TUBGCP3 TUBGCP4 TUBGCP6 TULP3 TULP4 TUT1 TVP23C TWF2 TXNL1 TXNRD1 TXNRD2 U2AF1L4 UBA7 UBAC2 UBAP1 UBE2D3 UBE2E1 UBE2F UBE2G1 UBE2G2 UBE2H UBE2J1 UBE2N UBE2Q1 UBE2Q2 UBE3B UBP1 UBQLN1 UBR4 UBTD2 UBXN8 UCKL1 UFD1 UFSP2 UHMK1 UIMC1 ULBP2 ULK2 UNC45A UNC5CL UPK2 UQCRFS1 URB1 USB1 USP19 USP28 USP34 USP36 USP37 USP39 USP43 USP46 USP49 USP5 USPL1 UTP4 UVRAG VAC14 VAMP8 VASP VAV1 VCF1 VCP VEGFB VILL VIPAS39 VIRMA VMAC VPS13B VPS26C VPS29 VPS33A VPS33B VPS35L VPS37A VPS37B VPS41 VPS54 VSIG1 VSIG2 VSIR VTI1A VTI1B WAPL WARS2 WASHC4 WASL WBP1 WDCP WDFY2 WDR1 WDR18 WDR25 WDR3 WDR5 WDR53 WDR54 WDR59 WDR6 WDR7 WDR89 WDR91 WHRN WIPI1 WIPI2 WNT1 WRNIP1 WSB2 XK XPNPEP1 XPO6 XPOT XRCC1 XTBD1 YARS1 YDJC YEATS2 YIPF1 YIPF2 YIPF3 YIPF5 YJU2 YKT6 YPEL2 YRDC YTHDF1 YTHDF2 YWHAG YY1AP1 ZBED1 ZBTB2 ZBTB26 ZBTB32 ZBTB42 ZBTB45 ZBTB49 ZBTB5 ZC3H12A ZC3H14 ZC3H6 ZC3HAV1 ZC3HC1 ZCCHC14 ZDHHC18 ZDHHC21 ZDHHC24 ZDHHC5 ZDHHC6 ZDHHC8 ZDHHC9 ZFAND2B ZFP36 ZFP41 ZFYVE19 ZFYVE27 ZGRF1 ZHX2 ZIK1 ZKSCAN3 ZKSCAN4 ZMIZ2 ZMPSTE24 ZMYM2 ZMYM4 ZNF117 ZNF121 ZNF134 ZNF138 ZNF14 ZNF143 ZNF155 ZNF160 ZNF17 ZNF175 ZNF182 ZNF184 ZNF211 ZNF224 ZNF227 ZNF253 ZNF256 ZNF268 ZNF274 ZNF281 ZNF283 ZNF3 ZNF304 ZNF32 ZNF322 ZNF331 ZNF34 ZNF362 ZNF394 ZNF407 ZNF410 ZNF439 ZNF44 ZNF445 ZNF449 ZNF451 ZNF470 ZNF483 ZNF493 ZNF507 ZNF511 ZNF513 ZNF518B ZNF524 ZNF525 ZNF527 ZNF547 ZNF549 ZNF557 ZNF558 ZNF563 ZNF566 ZNF570 ZNF575 ZNF580 ZNF581 ZNF583 ZNF592 ZNF597 ZNF607 ZNF615 ZNF627 ZNF630 ZNF641 ZNF646 ZNF672 ZNF689 ZNF699 ZNF700 ZNF709 ZNF724 ZNF736 ZNF737 ZNF75D ZNF764 ZNF782 ZNF785 ZNF805 ZNF879 ZNF91 ZNFX1 ZNG1F ZPR1 ZSCAN18 ZSCAN22 ZSCAN25 ZSCAN9 ZUP1 ZYG11B
Column: mmc2.xlsx-WM_CD8_TRM_vs_GM_CD8_TRM-hgnc_symbol

Genes (173): ADAD1 ADSS1 AGAP1 AGPAT4 AKR1C3 ALDH4A1 APOC1 AQP9 ARHGDIB ARHGEF28 ARID5B ARPC2 ATP9A AURKB B3GAT1 BHLHE41 BIN2 BLNK C12orf42 C1QA C1QB C1QC C3 CARD10 CARD16 CAVIN1 CD200 CDHR3 CDS1 CEP170B CERS6 CFAP97D2 CHI3L2 CMC1 CNR2 CRACR2B CREM CSF1R CST7 CXCR1 CXCR2 DDX17 DKK3 DNAI2 DNAJB1 DOK4 DTL E2F7 EBI3 EEF2 EGFL6 ENC1 ERBB2 FCMR FCN1 FCRL3 FGFBP2 FGR FRRS1 GATM GBGT1 GBP4 GIMAP4 GIMAP7 GLB1L2 GLB1L3 GLIS1 GLUL GNB3 GPR141 GPR25 GTSE1 H1-3 H1-4 H1-5 HAMP HBA1 HBA2 HBB HKDC1 HSPA6 HSPA8 HSPE1 IGF1 IGFBP6 IL1B IL2 ISG20 ITGA4 ITGB1 ITM2C JAG2 KCTD12 KIF19 KIF23 KLF4 KLF7 KLHL4 KLRC1 KLRF1 KLRG1 KRT72 KRT73 KRT85 KRT86 LGALS1 LITAF LMNB1 LPAR3 MCEMP1 MELK MYO1E NCAPG NFE2 NME8 NPDC1 OLR1 OXNAD1 P2RY12 PAGE5 PCDH1 PHLDA3 PLEK PLP2 PPP2R5C PROK2 PRSS23 PRSS3 PTGDS PZP RAD51AP1 RAP1GAP2 RESF1 RIPOR2 RPL3 RPLP0 S100A12 S100A8 S100A9 S1PR1 S1PR5 SCIN SELL SGCD SH2D1B SIGLEC8 SLC16A10 SLC1A3 SLC2A5 SLC4A3 SLCO2B1 SOAT2 SOX13 SPP1 SRGAP3 TENM1 TK1 TKTL1 TLCD5 TMEM52B TMIGD3 TOP2A TPX2 TRAT1 TREM2 UPP1 USP43 UTS2 VCAM1 VCAN VSIG4 ZEB2 ZFP69B
Column: mmc2.xlsx-CD8_WM-original; mmc2.xlsx-CD8_WM-ensembl_gene_id

Genes (176): ADAD1 ADSS1 AGAP1 AGPAT4 AKR1C3 ALDH4A1 APOC1 AQP9 ARHGDIB ARHGEF28 ARID5B ARPC2 ATP9A AURKB B3GAT1 BHLHE41 BIN2 BLNK C12orf42 C1QA C1QB C1QC C3 CARD10 CARD16 CAVIN1 CD200 CDHR3 CDS1 CEP170B CERS6 CFAP97D2 CHI3L2 CMC1 CNR2 CRACR2B CREM CSF1R CST7 CXCR1 CXCR2 DDX17 DKK3 DNAI2 DNAJB1 DOK4 DTL E2F7 EBI3 EEF2 EGFL6 ENC1 ERBB2 FCMR FCN1 FCRL3 FGFBP2 FGR FRRS1 GATM GBGT1 GBP4 GIMAP4 GIMAP7 GLB1L2 GLB1L3 GLIS1 GLUL GNB3 GPR141 GPR25 GTSE1 H1-3 H1-4 H1-5 HAMP HBA1 HBA2 HBB HKDC1 HSPA6 HSPA8 HSPE1 IGF1 IGFBP6 IL1B IL2 ISG20 ITGA4 ITGB1 ITM2C JAG2 KCTD12 KIF19 KIF23 KLF4 KLF7 KLHL23 KLHL4 KLRC1 KLRF1 KLRG1 KRT72 KRT73 KRT85 KRT86 LGALS1 LITAF LMNB1 LPAR3 MCEMP1 MELK MT-CYB MYO1E NBL1 NCAPG NFE2 NME8 NPDC1 OLR1 OXNAD1 P2RY12 PAGE5 PCDH1 PHLDA3 PLEK PLP2 PPP2R5C PROK2 PRSS23 PRSS3 PTGDS PZP RAD51AP1 RAP1GAP2 RESF1 RIPOR2 RPL3 RPLP0 S100A12 S100A8 S100A9 S1PR1 S1PR5 SCIN SELL SGCD SH2D1B SIGLEC8 SLC16A10 SLC1A3 SLC2A5 SLC4A3 SLCO2B1 SOAT2 SOX13 SPP1 SRGAP3 TENM1 TK1 TKTL1 TLCD5 TMEM52B TMIGD3 TOP2A TPX2 TRAT1 TREM2 UPP1 USP43 UTS2 VCAM1 VCAN VSIG4 ZEB2 ZFP69B
Column: mmc2.xlsx-CD8_WM-hgnc_symbol

Genes (166): ABCA1 ACBD6 ADD3 ADGRG1 ADGRG3 ADTRP AGPAT4 AIM2 AKR1C3 ALKBH7 ANKLE2 AQP9 ARG1 ATP1B1 BEX3 BIN2 C12orf42 C1orf21 CADM1 CD244 CD96 CDCA7L CHAF1A CHMP7 CHST7 CIP2A CNIH1 CRBN CRYBG3 CSF3R CSRNP1 CX3CR1 CXCR1 CXCR2 DNAI2 DNAJB1 DSTN EEF2 EGR3 EIF5 EMC3 ENC1 F5 FCER1G FCGR3A FCGR3B FCMR FCN1 FCRL3 FGFBP2 FGR FHIT G0S2 GIMAP4 GIMAP7 GLB1L3 GNLY GPA33 GZMB H1-3 H1-4 H2BC26 HAMP HAPLN3 HAVCR2 HBA1 HBA2 HBB HINFP HSH2D HSPBAP1 IGHMBP2 IKZF2 IL12RB1 IL1R2 IL2 IL7 IL9R IQSEC1 ITGA1 ITGA4 ITGAX ITGB1 ITGB7 KLF2 KLF3 KLF7 KLHL3 KLRD1 KLRF1 KLRG1 KRT73 KRT86 LEF1 LITAF LMNB1 LPAR6 LYAR LYZ MAL MAML2 MCTP2 MNDA MS4A1 MYO6 NDC80 NINL NKG7 NSG1 OLA1 OLR1 PABPC1 PARP8 PASK PATL2 PFAS PGM1 PLEK POFUT3 POLR1B PRCP PRSS23 RAP1GAP2 RCBTB2 RESF1 RIPOR2 RPL11 RPL13 RPL15 RPL18 RPL18A RPL3 RPL4 RPLP0 RPS12 RPS5 RPS6 RTKN2 S100A12 S100A8 S100A9 S1PR1 S1PR5 SELL SH3BP5 SHISA2 SKP2 SNTB1 SNX18 SOAT2 SPINK2 SPP1 ST6GALNAC1 STOML2 SULT1B1 SVIL THOC5 TIMD4 TRMT10A TSHZ2 TYROBP UBA52 UBE2F VCAN XCL1 ZEB2
Column: mmc2.xlsx-CD4_WM-original; mmc2.xlsx-CD4_WM-ensembl_gene_id; mmc2.xlsx-CD4_WM-hgnc_symbol

Genes (1465): AAGAB ABCA2 ABCB7 ABCC2 ABCG8 ABHD15 ABHD2 ABITRAM ABRAXAS2 ABT1 ACAA2 ACAD8 ACAT1 ACBD6 ACCS ACD ACER1 ACER2 ACLY ACOT9 ACTR6 ACTRT3 ADAD1 ADAM17 ADAP2 ADAT1 ADD1 ADGRG7 ADH6 ADIPOR1 ADM5 ADRM1 ADSS2 AFF1 AFG3L2 AGL AHCYL1 AIRIM AKAP11 AKAP17A AKTIP ALDH3A2 ALDH6A1 ALDH9A1 ALG11 ALG12 ALKBH4 ANKRD17 ANKRD24 ANKRD27 ANKRD6 ANKS3 ANKS6 ANP32B AP3M2 AP3S1 AP4E1 AP5B1 APBA3 APEH APLP2 APOL1 APOL6 AQR ARF3 ARF4 ARFGAP1 ARFIP2 ARFRP1 ARHGDIA ARHGEF19 ARHGEF2 ARID5A ARL3 ARL4A ARMC7 ARMCX1 ARMCX3 ARNT ARRDC4 ARSA ARSK ASB1 ASCC2 ASL ASPH ASXL1 ASXL2 ATAD1 ATAD2 ATAD2B ATG4C ATG4D ATN1 ATP13A3 ATP1A2 ATP5PB ATP6AP1 ATP6V0B ATP6V0E2 ATP6V1B2 ATP6V1E1 ATP6V1H ATPAF2 ATR ATXN3 AUH B4GALT3 B4GALT5 B4GAT1 BABAM1 BAD BAG1 BAG3 BAP1 BAZ2A BBLN BBS4 BCL2L12 BCL7B BCO2 BCR BET1L BEX4 BICDL1 BLMH BLTP1 BLTP3B BMP8A BNIP2 BORCS8 BRAF BRMS1 BRWD3 BSDC1 BTN2A1 BUB1 BUD23 BZW2 C10orf88 C11orf24 C11orf71 C12orf76 C15orf40 C18orf21 C19orf18 C19orf25 C1GALT1 C1QC C1orf162 C1orf52 C2orf42 C2orf92 C3orf49 C5orf15 C5orf24 C9orf85 CA13 CACNB1 CACUL1 CAD CALCOCO1 CALHM2 CALM3 CALU CAPN8 CAPNS1 CAPRIN2 CAPZA2 CARD19 CARHSP1 CARNMT1 CASP7 CAT CBFB CCDC112 CCDC124 CCDC22 CCDC47 CCDC69 CCDC85B CCDC86 CCNC CCR5 CCS CCT5 CCT6B CD151 CD247 CD300A CD47 CD5 CD59 CDC37L1 CDC40 CDC42 CDC42EP3 CDC7 CDHR3 CDK19 CDK5R1 CDK7 CDNF CDS1 CEACAM19 CEBPD CELF1 CENPE CEP120 CEP126 CEP152 CEP192 CEP290 CEP68 CEP70 CEP89 CFAP20 CFAP36 CFAP53 CFH CGAS CGGBP1 CHCHD1 CHCHD3 CHCHD4 CHCHD5 CHD6 CHIC1 CHLSN CHMP4B CIC CIMAP1B CLCN2 CLCN7 CLDN15 CLIP2 CLIP4 CLK3 CLOCK CLTC CMSS1 CMTM3 CNOT1 CNOT4 CNOT6 CNPY4 CNTF COA3 COA8 COG2 COL5A1 COL6A2 COPB2 COPS3 COPS7B COQ6 COQ9 CORO1C COX7A2L COXFA4L3 CPSF6 CRIM1 CROT CRTAM CRYGN CSDE1 CSGALNACT2 CSK CSKMT CSNK1A1 CSNK1D CSNK1G2 CSNK2A1 CSNK2A3 CSPP1 CSTF1 CSTF2 CTPS1 CTSA CTSB CTSD CTU2 CUL2 CUL4B CWF19L1 CXCR1 CXorf38 CXorf58 CYB561D2 CYB5A CYB5B CYB5R1 CYB5R3 CYBC1 CYP2E1 CYREN CYSTM1 CYTH2 DAP3 DAPP1 DCAF10 DCAF16 DCAF7 DCLRE1C DCP1A DCTN4 DCUN1D1 DCUN1D4 DCUN1D5 DDX10 DDX19B DDX20 DDX52 DDX59 DEAF1 DEF8 DEGS1 DENND2C DENND6A DESI2 DFFB DHCR7 DHDH DHPS DHRS7B DHRSX DHX30 DHX35 DIAPH1 DICER1 DIDO1 DISC1 DMAC1 DMXL1 DNAH6 DNAJB11 DNAJB2 DNAJC16 DNAJC21 DNAJC4 DNASE2 DNM1L DNPEP DNTTIP1 DOC2A DOCK9 DPH1 DPH3 DPH5 DPH7 DPP4 DPP9 DR1 DSC2 DTHD1 DTX3 DTX3L DVL3 DYM DYRK2 DZIP1 E2F6 EBLN2 ECI2 EDEM3 EEIG1 EFCAB13 EFL1 EHD1 EHD3 EIF2B1 EIF2B4 EIF2S1 EIF3E EIF3J EIF4H EIF6 ELAVL1 ELF4 ELOA ELOVL6 ELP4 EMC7 EMSY ENKUR ENOSF1 ENTPD6 EP400 EPRS1 ERCC3 ERCC8 ERGIC3 ERMP1 ESS2 ESYT2 ETAA1 ETFDH EVI2B EXD2 EXOC2 EXOC3 EXOC4 EXOSC2 EXTL2 FABP1 FAF1 FAM114A2 FAM151B FAM168B FAM171A1 FAM177B FAM221A FAM241B FAM32A FAM50B FANCG FAS FBXL13 FBXL8 FBXO3 FBXO31 FBXO5 FBXO6 FBXW7 FCER1G FDX1 FEN1 FER FGFR1 FIP1L1 FIZ1 FKBP1A FLG FLI1 FLT1 FLVCR1 FMR1 FNDC3A FNDC3B FOSL1 FOSL2 FOXK2 FOXN3 FRY FUNDC2 FXN FYTTD1 G0S2 G3BP1 G6PD GABPB2 GAK GALNT2 GALNT4 GALNT7 GANAB GANC GAS2 GATAD2A GATC GCFC2 GCNA GDAP2 GFI1 GFM1 GID8 GIMAP1 GIMAP2 GIMAP5 GIMAP6 GIN1 GK5 GLA GM2A GMEB1 GNB1 GNG7 GNL3 GNPDA2 GOLGA3 GOLGA5 GOLGA7 GOLGB1 GORASP2 GOT1 GPALPP1 GPAM GPAT3 GPCPD1 GPD1L GPKOW GPR107 GPR174 GPR180 GPRASP1 GPS1 GPX8 GRHL3 GRN GRPEL1 GRSF1 GSDME GSE1 GSTO1 GTF2F1 GTF3C5 GTPBP10 GTPBP2 GTPBP4 GUF1 GZF1 H1-4 H2AC11 H3C6 H4C12 H4C5 HABP4 HARS2 HAUS8 HAVCR2 HCCS HCFC1R1 HCFC2 HDAC7 HDGF HDIP1 HDLBP HECA HELQ HERC4 HGS HIBADH HIF1A HILPDA HINFP HINT1 HINT3 HIRA HIVEP1 HIVEP3 HLA-DMA HLA-DRB1 HLA-DRB5 HLF HMGXB3 HOXB2 HOXB3 HPF1 HPRT1 HSD17B4 HSF2 HSH2D HSPA13 HTATIP2 HTR2B HUS1 HYAL1 HYCC2 IARS2 IDH3G IDUA IFNAR1 IFTAP IGBP1 IGHMBP2 IL6R ILF3 ILKAP IMPDH1 IMPDH2 INPP5F INSIG1 INSIG2 INSL3 INTS8 IP6K1 IPO8 IPO9 IPPK IRAK1 IRAK2 IREB2 IRF2 IRS1 ITGB3BP ITPKC ITPRIP IVD JAGN1 JOSD1 JPT2 JRKL KANK1 KANK2 KANSL1L KANSL3 KAT2A KATNB1 KCNMB3 KCTD10 KCTD5 KDELR2 KDM2A KDM3A KDM7A KIAA0319L KIAA2013 KIF20B KIF5B KIZ KLHL18 KLHL24 KLHL27 KLHL32 KLHL42 KLRG1 KNSTRN KPNA1 KPNA4 KRI1 KRT81 LAMTOR1 LAMTOR3 LAP3 LARP1B LAS1L LBR LDAF1 LDB1 LEO1 LEPROT LGALS3BP LGALS9 LHPP LIMD2 LIMK2 LIN37 LINS1 LLPH LMF1 LOC728392 LOC730098 LPIN2 LPP LRBA LRP1 LSM4 LSM5 LSS LTAP1 LTBP3 LTN1 LYRM2 LYZ MACROH2A2 MADD MAGED1 MAGEH1 MAN1B1 MAP2K3 MAP2K6 MAP3K12 MAP3K2 MAP3K5 MAP3K7 MAP4K4 MAPK8 MAPKAPK2 MAPKBP1 MARCHF7 MARCHF9 MARK2 MARS2 MATCAP2 MATR3 MAVS MBD4 MBTD1 MBTPS1 MC1R MCEE MCF2 MCOLN2 MCOLN3 MCPH1 MCRS1 MCUB MEAK7 MED11 MED26 MEGF9 MEMO1 METTL25 METTL3 METTL8 MFF MFN2 MFSD11 MGME1 MICOS13 MICU1 MIGA1 MINK1 MITD1 MKNK2 MKRN2 MOB3A MOB4 MOCS3 MPC1 MPC2 MPHOSPH8 MPRIP MPST MRC1 MRFAP1 MRNIP MRPL10 MRPL14 MRPL20 MRPL3 MRPL34 MRPL4 MRPL43 MRPS23 MRPS27 MRPS33 MSH2 MSH6 MSLN MT2A MTF2 MTFR1L MTIF2 MTLN MTMR1 MTMR6 MTNAP1 MTREX MTRF1L MXD1 MXD3 MXI1 MYC MYO15A MYO1G MYO6 MYO9A MYOM3 MYSM1 N4BP1 NAA38 NAA80 NAAA NACA NADK2 NAPB NARS2 NAT1 NAT9 NAXE NBDY NBPF10 NBR1 NCAPH2 NCEH1 NCOA3 NCOR2 NCSTN NDC1 NDRG3 NDUFAF1 NDUFB10 NDUFB6 NDUFB9 NDUFS6 NDUFV2 NEB NEDD1 NEDD4 NELFA NELL2 NEMF NENF NF1 NFAT5 NFE2L1 NFKB2 NFRKB NIPSNAP2 NIPSNAP3A NIT1 NIT2 NLRC3 NME7 NMRAL1 NOAZFP NOD1 NOL10 NOL11 NONO NOP14 NPAT NPC1 NPIPB6 NPIPB8 NPLOC4 NR1D2 NR2C2AP NSFL1C NTAQ1 NUBP1 NUCB1 NUDT12 NUDT9 NUMB NUTF2 NVL NXF1 OAZ2 OCEL1 OGDH OGFOD3 OLA1 ORM2 OSBPL11 OSBPL3 OSBPL9 OSGEP OTUD5 OTULINL OXA1L OXSR1 P2RY12 P2RY14 P3H2 P4HTM PABIR3 PABPN1 PACSIN2 PAICS PALD1 PAM PANK1 PANK3 PARP3 PASK PAXIP1 PCBD2 PCCB PCDH18 PCED1B PCIF1 PCMT1 PCMTD1 PCYOX1L PDE4DIP PDHB PDIA5 PDIK1L PDK4 PDPK1 PDS5A PDS5B PDZD2 PECR PEX16 PEX26 PEX39 PGBD1 PGM1 PGM2 PGS1 PHACTR4 PHAF1 PHAX PHF10 PHF19 PHKA2 PHPT1 PHTF2 PIAS3 PIAS4 PIBF1 PID1 PIGA PIGO PIGV PIK3C3 PIK3CD PIKFYVE PKMYT1 PKP4 PLAA PLAAT3 PLAG1 PLCB2 PLCD1 PLCXD2 PLEK PLEKHA3 PLEKHB1 PML PNMA1 PNPLA2 PNPLA7 PNPLA8 PNPT1 POC1B POFUT3 POLE3 POLL POLR1E POLR1F POLR3A POLR3E POR POU2F1 PP2D1 PPA1 PPARD PPCS PPIG PPIP5K2 PPM1B PPM1G PPP1R12B PPP1R3E PPP2R2D PPP2R5B PPP3CA PPP4R2 PQBP1 PRAG1 PREB PRKCA PRKG2 PRKRIP1 PRMT7 PROCA1 PRPF19 PRPSAP1 PRSS3 PSEN2 PSMB2 PSMC1 PSMC5 PSMD14 PSMD2 PSMG2 PSRC1 PTGR3 PTOV1 PTP4A2 PTPMT1 PTPN1 PTPN11 PXMP4 QRSL1 R3HDM1 RAB11A RAB14 RAB22A RAB24 RAB27A RAB28 RAB37 RAB5A RAB5B RAB6A RABIF RABL3 RAD1 RALA RANBP9 RANGAP1 RAP1B RAP1GDS1 RASGRP1 RASL11B RB1 RB1CC1 RBBP5 RBBP8 RBCK1 RBL1 RBM12 RBM14 RBM33 RBM42 RBM45 RBM7 RBM8A RBSN RCL1 RCOR1 RDH10 RECK REEP4 REEP6 REL RELL1 REXO2 RFC5 RFFL RFTN1 RFX3 RHBDD3 RHOF RIC3 RIDA RIOK2 RIOX2 RIPK2 RLIG1 RMDN1 RMDN3 RNASEK RNF139 RNF144A RNF6 RNF7 RNFT1 ROBO3 RPAP3 RPEL1 RPF1 RPF2 RPL26L1 RPS6KB1 RPUSD3 RRAGB RRP8 RSKR RSPH3 RSRC1 RSU1 RTN3 RTN4 RUSC1 S100A8 S1PR1 S1PR2 SCMH1 SCML1 SCML4 SCO1 SCOC SDAD1 SDC2 SDE2 SDF2 SDHB SDHC SDR42E1 SEC16A SEC24D SEC61A1 SELENOM SELENOO SERPINB1 SERPINE1 SERPINH1 SESN3 SETD1B SETD4 SETD7 SF3A1 SF3B4 SFR1 SFXN3 SGCE SGSH SGTB SH3BP5L SH3KBP1 SH3PXD2A SHC1 SHISA2 SHISA5 SHLD1 SHPRH SIGLEC8 SIN3B SIRT1 SIVA1 SLAMF1 SLC10A7 SLC11A1 SLC12A4 SLC16A6 SLC17A5 SLC17A9 SLC22A5 SLC25A13 SLC25A16 SLC25A28 SLC25A38 SLC25A44 SLC25A51 SLC26A2 SLC27A5 SLC2A1 SLC2A13 SLC30A9 SLC35F2 SLC35F5 SLC35G1 SLC38A10 SLC39A5 SLC39A9 SLC40A1 SLC41A3 SLC44A1 SLC4A10 SLC4A11 SLC51A SLC66A2 SLC75A1 SLC7A6OS SLFN11 SLK SLMAP SLTM SLX4IP SMAD2 SMARCA2 SMARCD1 SMC4 SMG5 SMIM10 SMIM3 SMIM5 SMIM8 SMTN SMURF1 SMYD3 SNAPC1 SNAPC2 SND1 SNX4 SOAT2 SOCS5 SORBS2 SP1 SP140L SP2 SP4 SPACDR SPAG16 SPATA13 SPATA6L SPATS2 SPATS2L SPEN SPINK4 SPINT2 SPPL3 SPRYD4 SPTSSA SPTY2D1 SRBD1 SREK1 SRPK1 SRRD SRSF2 SRSF8 SSC4D SSR2 SSR3 ST8SIA4 STAM STARD3 STAT5A STAT5B STAU1 STK26 STK38L STPG1 STT3A STX12 STX4 STXBP2 STXBP4 SUDS3 SUMO4 SUN1 SUPV3L1 SUZ12 SV2C SWI5 SYCP2 SYNGR3 SYNPO2 SYPL1 TAB2 TAF10 TAF12 TAF2 TAF8 TAGLN TALDO1 TANC2 TAP2 TARBP1 TARS2 TATDN1 TBC1D14 TBC1D4 TBC1D8B TBXAS1 TCF3 TCTA TDP2 TERF2 TES TESPA1 TFB1M TFIP11 TFR2 TGDS TGIF1 TGS1 THADA THAP1 THEMIS2 THUMPD3 TIAL1 TIGD3 TIGIT TIMM21 TIMM23 TIMM44 TIMM8B TKFC TLK2 TM2D2 TMC6 TMCC1 TMCO6 TMED10 TMED2 TMEM106B TMEM106C TMEM116 TMEM127 TMEM131L TMEM140 TMEM167B TMEM175 TMEM187 TMEM205 TMEM208 TMEM219 TMEM243 TMEM263 TMEM267 TMEM39A TMEM9 TMEM91 TMEM94 TMEM9B TMOD2 TMTC3 TMTC4 TMX1 TMX4 TNFAIP1 TNFRSF11B TNFRSF1A TNFRSF1B TNKS2 TNPO1 TNPO2 TNPO3 TOMM22 TOPBP1 TOPORS TOR3A TOX TP53BP2 TRADD TRAF1 TRAK2 TRAP1 TRAPPC6B TRAPPC9 TRDMT1 TRIM16 TRIM21 TRIM25 TRIM33 TRIM4 TRIM59 TRIM62 TRIP4 TRMT1L TRMT2B TRMT61B TRNT1 TRPC4AP TSACC TSC22D1 TSLIG2 TSPOAP1 TSSC4 TTBK2 TTC32 TTC38 TUBB2A TUBB6 TUBD1 TUSC2 TVP23B TXN2 TXNRD1 UBA2 UBA5 UBALD2 UBE2D1 UBE2D2 UBE2D3 UBE2F UBE2H UBE2L5 UBE2Q2 UBE2Z UBN1 UBXN6 UGCG UGGT1 ULK3 ULK4 UNC119B UNC45A UPF3A UQCC1 UQCC2 URB1 UROD USB1 USF3 USP19 USP20 USP28 USP39 USP42 UST UTP4 UTP6 VAMP1 VAMP5 VAPB VBP1 VCPKMT VHL VIRMA VMA22 VPS26C VPS33A VPS36 VPS4A VRK1 WASL WBP1 WDR1 WDR33 WDR36 WDR41 WDR64 WDR82 WHAMM WHRN WIPI2 WIZ WWC2 WWC3 WWP1 XBP1 XPO6 XPR1 XTBD1 YARS1 YEATS4 YIPF4 YKT6 YLPM1 YTHDF2 YTHDF3 YY1AP1 ZBTB14 ZBTB16 ZBTB2 ZBTB41 ZBTB44 ZBTB45 ZC3HC1 ZCCHC10 ZCCHC17 ZCCHC18 ZCRB1 ZDHHC12 ZDHHC24 ZDHHC5 ZFP1 ZFP14 ZFY ZGRF1 ZKSCAN2 ZKSCAN4 ZMAT1 ZMIZ2 ZMYM1 ZMYM3 ZMYM4 ZMYND11 ZNF133 ZNF138 ZNF146 ZNF181 ZNF189 ZNF26 ZNF260 ZNF274 ZNF281 ZNF283 ZNF32 ZNF322 ZNF33B ZNF408 ZNF410 ZNF417 ZNF432 ZNF433 ZNF439 ZNF45 ZNF487 ZNF518A ZNF529 ZNF548 ZNF563 ZNF583 ZNF585A ZNF585B ZNF620 ZNF646 ZNF655 ZNF658 ZNF664 ZNF678 ZNF680 ZNF692 ZNF701 ZNF714 ZNF736 ZNF75D ZNF790 ZNF841 ZNF852 ZNF875 ZNRD2 ZNRF2 ZRANB1 ZSCAN10 ZSCAN29
Column: mmc2.xlsx-CD4_GM-original; mmc2.xlsx-CD4_GM-ensembl_gene_id

Paper: PMC9804143 (part 6 of 7)
